Paper: PMC5441529
Source: Rummagene, which extracts columns of genes from supplementary tables. Genes are given as human symbols even where the study used another organism, and not in the table's order.

Column: 41537_2017_Article_10.nxml--Gene
Caption: RA and z with SZ, and r and z are in strong LD, yielded **1**  18 putative pleiotropic SNPsPSORS1C1HLA-CHLA-BHCP5MICBTNXBNOTCH4C6orf10
Genes (7): TNXB, TSBP1, HLA-C, MICB, NOTCH4, HLA-B, PSORS1C1

Column: 41537_2017_10_MOESM1_ESM.xlsx-Sheet1-RA_Gene
Caption: RA and z with SZ, and r and z are in strong LD, yielded **1**  Supplementary File 1
Genes (11): HLA-DRA, IP6K3, TNXB, MICB, NOTCH4, HLA-B, HLA-DQB1, PSORS1C1, HLA-DQA1, HLA-C, TSBP1

Column: 41537_2017_10_MOESM1_ESM.xlsx-Sheet1-SZ_Genes
Caption: RA and z with SZ, and r and z are in strong LD, yielded **1**  Supplementary File 1
Genes (10): HLA-DQA1, TNXB, MICB, HLA-C, NOTCH4, HLA-DQB1, IP6K3, HLA-B, PSORS1C1, TSBP1

Column: 41537_2017_10_MOESM5_ESM.xlsx-GeneSets-Gene
Caption: investigational compounds used for RA (e.g. bortezomib) or SZ (e.g., trifluoperazine, ropinirole) (Supplementary File **5**)  Supplementary File 5
Genes (367): SORL1, PLCB1, RDH11, SYN2, IFIT2, EZR, LGALSL, VCL, FUT8, TENM4, WDR1, MEIS2, PLAC8, ATXN1, KCNMA1, RPS4Y1, HOXB7, ATF4, VASH1, MAN1A1, LYZ, ZNF12, PLXNA2, LY6E, NUDT1, HLA-DPB1, ARHGAP29, NDUFA3, DPT, SEPTIN11, PDE4DIP, BZW2, XAF1, FAM13A, ALDH6A1, MFSD1, SMC5, EIF4B, SLC7A8, EFCAB14, PEX6, CRTC3, NCOA1, ABCA5, DIPK1A, AUTS2, KAZN, PKIA, BCL11A, RAP2A, RGS10, UCP2, NR4A3, EFNB2, CCNT1, PSMB9, SETBP1, HEG1, HLA-DPA1, PLAAT4, PDK4, UAP1, GFRA2, FKBP2, S100A10, CCNB1IP1, PIK3R3, GAL3ST4, ANTKMT, IFNAR1, RND3, MICALL2, GYPC, IFI44L, SUPT6H, GULP1, ASS1, LMCD1, KCNJ15, PITRM1, LAIR1, SH3BP5, ANOS1, PML, FAM53B, PDGFD, TOX3, MMP13, EGR1, TPD52, FRMD4A, RORA, GNG5, ME1, GRB10, CALML4, OLFM1, MAF, SPP1, ACKR3, CP, SDC3, RPL4, MAFF, IRF9, CILP, THBD, KLF6, SLC6A16, PRDX4, GMIP, STAT6, CSNK2A1, TACC2, RUNX1T1, NCALD, PSME2, RGS1, SMC4, ERP29, TRAK2, MARCHF1, PDE4B, CA2, C1QTNF3, DNAJC15, ARMCX1, GAP43, PHF11, EBF2, GNPDA1, NAP1L1, RPL10, DUSP4, ARL4A, TNFAIP3, TOP1, FZD10, MKNK2, HLA-DMA, F2R, EFNA5, CNNM2, CBR1, TMEM38B, MGST3, SKAP2, SLC61A1, RBMS1, MCUB, MT1X, FOXO1, GAS1, RAB29, SRP72, PPP2R5A, RAPGEFL1, COQ2, FST, DDX3Y, STEAP3, MTHFD2, CTSC, RARRES2, SPRY1, OAS2, NECAP2, ATF3, KLF9, EIF3A, CCND1, PLEKHO1, NQO1, PRKCA, CDC42EP3, TRPS1, SPAG9, SOCS2, EPN2, NDUFB3, TNS2, MOB3B, HLA-C, LPAR1, ZBTB38, RAD51D, NID1, GAS2L1, ZFHX3, TRIB1, KCNMB1, LMO4, ITPR2, IL15RA, IGFLR1, IRF5, AKAP12, NKG7, PLA2G4C, RHOBTB3, ANK3, EGR2, FKBP5, TOB2, DIO3, ARHGAP6, CD74, ALDH1A2, PHC2, HNMT, ITGA6, SDC4, MX1, TMED5, MOXD1, HLA-DQA1, DHRS1, MYL9, PTPRO, PPP3CA, TSPAN7, ACAA1, CTSW, LPL, PTPRE, SGCE, TNFRSF11B, EGLN3, LAMP5, TRIM26, ETS2, HOPX, CD247, PMAIP1, SYNGR1, LPAR6, ZFPM2, GMPR, PLCL2, C1QTNF1, SECISBP2, TYMP, UNC5B, TNFRSF10B, GAL, COL5A2, RAB31, NOX4, MAST1, CYBC1, SULT1A2, PLK3, MYO5A, HSPA1B, DUSP1, TRAPPC10, COL14A1, UBE2L6, UQCR10, PTX3, TMX4, GCNT1, MAPK6, CXCR4, PCSK6, WEE1, BLVRA, MORF4L2, TPD52L1, IFI6, PARM1, TCF7L2, ANGPT1, UBE2L3, STK3, RTN1, ADCY7, SERINC5, PIK3IP1, NEBL, ZIC1, TENT5A, IL2RB, HIGD1A, EFEMP1, AGTR1, SMC2, NEDD9, NDRG1, ZFP36L1, TOMM20, RHOB, PPARG, ZBTB18, IMPA2, OAS1, TSC22D2, SVEP1, TFPI, NOTCH1, SEPTIN8, VWA5A, PLAGL1, GOLGB1, CSNK1G2, IFI35, RASGRP1, DCN, APOL2, COL1A2, COTL1, ZFYVE16, FOXN3, GDF15, STK24, DUSP10, ITGA5, FBLN1, STK17A, NFKBIA, HLA-A, NET1, SLC6A3, MCL1, LPP, SLC43A3, NLGN4X, GATA3, SNX10, FABP5, ARAP2, GRAMD4, TLE1, NDP, DPYSL3, FANCL, KLHL29, FGFR1, LTA4H, CADM1, PHLDA1, DPP4, LAP3, OXSR1, GSPT1, BMP4, ZBTB16, YBX3, SH3BGRL3, ORAI2, TES, RGPD5, TIPARP, CAST, POLR2M, ZFP64, UBE2Z, AKAP1, CHMP1B, PIGF, CADM3, TNFSF10, KLRK1, KDSR, CCN1, RBFOX2, NXT2

Column: 41537_2017_10_MOESM5_ESM.xlsx-RA-Gene-perturbagens-Unnamed_1; 41537_2017_10_MOESM5_ESM.xlsx-SZ-Gene-Perturbagens-Unnamed_1
Caption: investigational compounds used for RA (e.g. bortezomib) or SZ (e.g., trifluoperazine, ropinirole) (Supplementary File **5**)  Supplementary File 5
Genes (149): CSNK2B, NFE2L2, PIP4K2C, F12, GLI1, UBE2K, ALDH4A1, GALNS, NSDHL, VIPR1, PRP4K, LRSAM1, DNAJC15, RXRB, CTLA4, DNAJB2, ADRA2C, DYNLT3, SLC22A5, SPDEF, NFKBIB, TBK1, SUFU, IKBKB, RYBP, GNG8, P3H1, TYRO3, TLR4, YES1, ZNF8, PPP2R3C, GPR19, PDLIM4, GMPS, KTN1, GFPT1, KRT8, PTPN1, BLVRA, FANCF, RASSF2, AK3, HSPA4, ADORA2B, TP53, SRRT, IKZF1, BCL2L1, ADCY9, TMED7, ABAT, POLR3K, CCT8, EIF2S2, ABCC5, HOXA9, TLE1, EGR2, POLG2, SAP18, DHCR24, NEK2, RAB27A, IGF2, NUP133, MALT1, SMC1A, EIF2B3, BRD2, FOXJ3, CHAC1, MEOX2, COPB2, AFG3L2, MLLT11, GRN, SLC25A5, IDH3A, HNF4A, CAT, HLA-DQA1, LSR, HDAC3, GCA, PPIA, PBRM1, TIMP2, ST7, PYCR1, PIK3C2B, MAP2K5, DDX42, SSBP2, UBA52, ACAA1, RET, TCF12, PPP4C, XPNPEP3, LGALS2, MAP3K1, NFIC, EIF2AK3, TSN, MCM4, RFX5, DCPS, VRK2, GNPDA1, HYAL1, PHACTR1, DYNLL1, COPA, FGFR1, EIF4B, PPP2R1A, CDA, ZNF175, C1QTNF6, CTSL, NPC1, DFFB, NONO, PNKP, GK, HLA-DMA, TM9SF3, ARPC5, MTRR, S100A1, CSNK2A1, CDKN1B, MBTPS1, HOXC9, RAP1GDS1, NFYB, ADRB2, UQCR11, CYP1A1, RAB5B, DAP, IMPDH1, CDO1, CCDC86, RAD1, EPAS1, PGM1, KARS1

Column: 41537_2017_10_MOESM5_ESM.xlsx-Perturbagen_Comparison-79_common_elements_in_RA-KD-Therapeuti_and_SZ-KD-Causative
Caption: investigational compounds used for RA (e.g. bortezomib) or SZ (e.g., trifluoperazine, ropinirole) (Supplementary File **5**)  Supplementary File 5
Genes (78): HOXA9, CTLA4, KTN1, C1QTNF6, GRN, EIF2B3, PNKP, PIK3C2B, ADRA2C, GLI1, GPR19, TCF12, NUP133, NSDHL, BLVRA, PRP4K, P3H1, GNPDA1, BCL2L1, DDX42, SLC25A5, DNAJB2, MBTPS1, GFPT1, PPP4C, CCT8, VRK2, EIF2S2, HNF4A, BRD2, PGM1, ALDH4A1, POLG2, ADCY9, COPA, NONO, TIMP2, UBA52, KARS1, TMED7, NFIC, SRRT, PPP2R3C, ABCC5, RXRB, PYCR1, CDA, SPDEF, SAP18, DHCR24, ACAA1, MTRR, IKZF1, HDAC3, DAP, HOXC9, RAD1, EGR2, RAP1GDS1, MCM4, AFG3L2, LSR, TM9SF3, ADRB2, RAB5B, COPB2, DYNLL1, ZNF175, FGFR1, TBK1, SLC22A5, GK, DNAJC15, CAT, TP53, EIF4B, CHAC1, NEK2

Column: 41537_2017_10_MOESM5_ESM.xlsx-Perturbagen_Comparison-71_common_elements_in_SZ-KD-Therap_and_RA-KD-Causative
Caption: investigational compounds used for RA (e.g. bortezomib) or SZ (e.g., trifluoperazine, ropinirole) (Supplementary File **5**)  Supplementary File 5
Genes (71): DFFB, AK3, PTPN1, IDH3A, TYRO3, CSNK2A1, MEOX2, HYAL1, MALT1, POLR3K, SSBP2, HSPA4, CDKN1B, MAP3K1, PDLIM4, GCA, CDO1, HLA-DMA, NFYB, XPNPEP3, LGALS2, TSN, NFKBIB, LRSAM1, YES1, CSNK2B, CYP1A1, EPAS1, ZNF8, PIP4K2C, RFX5, ADORA2B, DYNLT3, RAB27A, S100A1, NFE2L2, UQCR11, PPIA, TLR4, FANCF, PBRM1, ARPC5, PPP2R1A, F12, DCPS, FOXJ3, SUFU, RASSF2, GALNS, MLLT11, TLE1, KRT8, ABAT, IGF2, GNG8, SMC1A, EIF2AK3, NPC1, CTSL, RYBP, HLA-DQA1, ST7, RET, MAP2K5, IMPDH1, IKBKB, UBE2K, GMPS, PHACTR1, VIPR1, CCDC86

Column: 41537_2017_10_MOESM2_ESM.xlsx-Combined_nodesAndEdges-Unnamed_1
Caption: consists of 98 RA genes and 1960 interactors, connected by 598 novel PPIs and **2**  Supplementary File 2
Genes (345): TCF4, CCDC33, SUMO2, CREBBP, RACK1, HSPA6, CACNB2, POLR1A, EXOSC1, MYOD1, APC, FCER1G, MAP3K7, FOS, ACSL6, BARD1, BCL2, NECAP1, H2AC20, AIRE, RBM23, CD5, TLE5, RPL22, SNAP91, CDC25A, ESR1, GRM3, PRKCB, SEC14L4, HDAC1, HGS, LMO1, PTPN2, SMAD2, TYK2, REL, PSEN1, CCT2, CAMK2B, PLEKHN1, BLM, MTOR, BCL11B, ANXA5, RAB41, CABP5, IL2, RPS20, PIAS1, CSF2, SMG6, LNPEP, RBX1, CARHSP1, GORASP2, JAK2, EXOSC5, PRKCH, ETS1, NCK2, KDM3B, TCL1A, DNM2, AMBRA1, CCHCR1, CFLAR, CUL3, PIN1, RUNX1T1, RBM15, LUC7L2, IL4R, PRKN, CCL19, IFT54, NRGN, RABIF, DMRT3, DOK1, BCAS2, CDKN2C, ARL6IP4, TSPOAP1, MED1, SLC39A13, CLCN3, AQP1, AKT3, CCND2, MAGOHB, AATF, JOSD1, PARP1, GLP1R, OTUD4, C5, PAK6, CDKN1A, CSF2RB, PELI1, PLCG1, MVK, ARMC7, SPG21, IL3, CNTN4, ARID5B, NMI, ARHGEF12, IKZF3, NFKBIE, ACOT8, TNFAIP3, MRPL10, TDP2, IL2RB, IL6R, IRS2, BYSL, TAL1, BRCA1, CLK1, NR4A1, OSGIN1, LGALS14, PSMA1, EZH2, MAPK3, AP1M1, BLK, GOPC, SNIP1, ATP2A2, GALNT10, GSK3A, PTK2B, MPHOSPH9, EXOSC6, CACNA1I, CDK1, SF3B4, SHFL, CDK6, CASP8, IL2RA, ABI2, KRT40, BTK, RBM39, CACNB3, RSPH14, GRIN2A, CAB39, IGF1R, FCRL3, SMAD1, ID2, CPB2, SYK, CASP3, AR, CTNNB1, HDAC2, FCGR2B, IRAK1, CHRNA5, CD2, ETF1, LNX1, OTUD7B, STK16, RECK, EFEMP1, CDK4, JUP, PTPN11, EPHA2, MVP, STAMBPL1, RAD21, PRRG2, CCND1, GPR137B, APP, PRKCA, DRAP1, HSP90AB1, DGCR6, BCR, JAK3, ID3, MAD1L1, ERBB3, NME7, ALOX5, PTPN22, MAP2K7, NAB2, EPHB6, MDM2, DYNLL1, FKBP4, CCL22, GOLGA2, COIL, NGLY1, NUP50, SLAMF7, PRKD1, STX11, FRS3, C1QBP, SRPK2, CHUK, EP300, SPTAN1, UBE2E3, RERE, GATA3, CD28, HCN1, CDK2, CHCHD3, KLHL32, TRAFD1, PRRC2A, SUOX, ATM, STAG1, NOL9, COPS5, UBASH3A, AGFG1, MEMO1, TASOR2, FLNA, PRKCD, HDAC4, CDK5, ICAM1, PIK3R1, TNFRSF9, HDAC5, PLCG2, HSPB7, MAPK8, RAG1, JUN, COPS2, PATE1, MAPK14, TERT, ARHGAP12, EPC2, PSMA3, SCNM1, CD83, IRS1, IFNGR2, ADAMTSL3, CHCHD2, TRAF6, HAUS1, JAK1, SZT2, MAD2L2, NEDD9, AP2B1, TNFRSF14, STAT3, AFF3, PIAS2, EFHC1, CCNE1, PTPRC, H2BC21, CASP10, CTLA4, PRKAA1, NR2C2AP, PRKCZ, SRSF2, CD40, EIF4E2, ABL1, HSPA4, EIF4EBP1, CD226, CHAF1A, IRF4, HDAC7, FES, DPYD, EGR1, CDK7, TCF20, PPP1R14A, AKT1, ATXN1, FGF12, FCGR2A, CKS1B, NEBL, FYN, CDK2AP1, GEM, SPP1, CAND1, SRC, TAL2, HAT1, FLAD1, NEK6, PTGER3, BECN1, AP2A2, LCP2, PRKAB2, LASP1, NFKB1, GLRX3, EGFR, CAMK2A, GPM6A, H3-4, SH2B3, CACNA1C, CALM1, FADS2, IRF8, MORF4L1, POLR1C, NEDD4, CHRNA3, TEC, CLK3, PPP1R16B, HNRNPD, IRF5, RELA, NXT2, RAB3IL1, EXOSC8, TRAF1

Column: 41537_2017_10_MOESM2_ESM.xlsx-Combined_nodesAndEdges-Unnamed_2
Caption: consists of 98 RA genes and 1960 interactors, connected by 598 novel PPIs and **2**  Supplementary File 2
Genes (289): YWHAQ, SPP1, PIK3R1, ICAM3, UNG, NR4A1, CSF3, SRSF12, ZMYND11, SRC, XRCC5, SF3B4, GSDMB, PRKN, NEK6, IFT54, GPR137B, PLCG1, STAT3, SH2B3, SEC14L4, SLAMF7, MAPK8, ERBB3, SDCCAG8, PRKCD, CSF2RB, UBE2D1, BECN1, SPG21, SUMO2, CFLAR, CCL22, TDP2, MVK, SRSF2, HDAC4, EGFR, BLK, TP53, CDK4, TBCA, FKBP4, POT1, MAP2K7, RAB3IL1, PSEN1, OSGIN1, TRAM1, TCF4, TCF20, VDR, ATM, FCGR2B, DYNLL1, SATB2, TAL1, DGKI, VRK2, ID3, STAG1, UBASH3A, ICAM1, SVIL, MYOD1, COPS5, ZNF512B, SCNM1, UBE2D3, MTOR, ZNF124, UBQLN1, POLR1C, ZNF587, ESR1, SP1, IMMP2L, CD9, UBTF, CASP3, TERT, MAD1L1, EXOSC6, PTPN2, TRA2A, FOS, ZNF804A, PPP1R16B, SRSF1, HSP90AB1, MAP3K7, FES, KDM3B, PRKD1, PSMA3, NMI, KRT40, REL, USP15, SMAD2, NLGN4X, BCL2, PLCG2, SLC39A13, IRS2, EIF4EBP1, TRAPPC2L, CCDC33, CAMK2A, TEC, SLC22A1, RBM15, UBE2E3, NFKB1, CTLA4, NCK2, UBE2D2, SRSF7, PRKCZ, PTGIS, ZNF219, BRCA1, CHUK, TRAFD1, RBM23, TNFAIP3, GPM6A, RELA, CDKN2C, PRRC2A, PTPN11, SFTPD, NFATC3, STK16, CNTN4, KLHL3, MAN2A1, IKZF3, IL2RA, SNIP1, TCL1A, IRF8, DPYD, YWHAB, FLNA, IRF4, SRPK2, TYK2, CPB2, STARD3, YWHAZ, HNRNPD, PIAS1, PAK6, ORMDL3, ETS1, CD5, MED1, CD28, IRAK1, RUNX1T1, MDM2, PRKCB, XPO1, CHAF1A, NFKBIE, SDCBP, RGS3, PTPN22, ZDHHC24, SRSF9, ZNF594, IL4R, CACNB3, RAG2, SNAP91, SHMT2, TNFRSF14, STAT4, MED23, STAMBPL1, TRAF6, ZAP70, PRKAB2, TERF1, PSMA1, GOPC, GLP1R, TXNL4B, EZH2, USP4, LGALS14, GRIN2A, PIN1, STX11, IL3, SPTAN1, GATA3, CDK6, PPP2CA, PTGES3, IFNGR2, GRM3, CDK2, MAPK3, RNF40, TNIP2, CTNNB1, HSPA4, LIG4, CCND2, IL2RB, HDAC7, H2BC21, VAV2, TAL2, CKS1B, NEDD9, CDK7, SEMA7A, RSPH14, LCP2, CREBBP, SZT2, GIGYF2, JAK3, RASA1, SRA1, MAPK14, MPHOSPH9, PRKCA, MAGOHB, UBE2E1, PARP1, IRF5, COIL, CUL3, PELI1, PRRG2, NEBL, ZBTB17, DEDD, JOSD1, PRKCG, TSSK3, CDKN1A, SYK, RBX1, SGTA, MUC1, PTK2B, TRAF1, PRKAA1, JUN, LMO1, PRKCH, PADI4, SIN3A, TRA2B, CHRNA5, ZNF417, CASP8, RERE, UBC, HGS, PPID, TSSC4, EP300, BLM, ETF1, PTPRC, FYN, RAG1, NEDD4, NAB2, LUC7L2, TTC19, IRS1, HSPA6, JAK2, NME7, CDK2AP1, XRCC6, JAK1, RPS20, YWHAG, NRGN, FCGR2A, ID2
